Gene lists read by software from the paper's tables and supplementary files (Rummagene). Names were converted to human gene symbols, whatever the organism studied; row order is not kept.

Genes (263): ACAT2 ACLY ADCY2 ADCYAP1 AKAP12 AKAP6 ALCAM ANK2 ANKS1B ANXA2 ANXA5 ARHGAP5 ARPP21 ATP1B1 ATP2B4 AUTS2 B3GALT2 BARHL1 BBLN BCL11A BEX3 BEX5 BLCAP BNC2 BTBD3 BTG1 CADM1 CALB1 CALR CAMK2D CAMK2N1 CARTPT CBFB CBX1 CCNI CD63 CD99 CELF4 CHMP2B CHST8 CLIC1 CLU CNN3 CNTN1 CNTN4 CNTN5 CNTNAP2 COL25A1 COL3A1 COTL1 CPNE1 CRABP1 CRTAC1 CSNK1E CTTNBP2 CXXC5 CYCS CYP51A1 DACH1 DBI DCXR DHCR7 DHX36 DLK1 DNAJC3 DYNC1I1 ECEL1 EDIL3 ELMO1 ELMOD1 ENC1 EPHA4 ETFB ETV1 EZR FAM133B FAM184A FAM89A FARP1 FDPS FKBP1B FLRT3 FSTL1 FSTL5 GDAP1L1 GLRA3 GNAQ GNG3 GNG5 GOLIM4 GUCY1A2 H2AJ H3-3A H3-3B HMGCS1 HNRNPH3 HOXC8 HSPA5 ID1 ID2 ID3 IGFBP2 IGFBP4 IL6ST INSIG1 ITGB1 KCNJ6 KITLG LGI2 LHX9 LIX1 LMAN1 LMO3 LMO4 LRRC7 LRRC75A LSAMP MAB21L1 MAP1A MDK MEIS2 MEST METRN MGAT4C MGP MVD NANS NCAM2 NDNF NDST4 NDUFB2 NEFL NEFM NELL2 NENF NETO2 NFIA NME1 NME4 NOVA1 NPC2 NPTX2 NR2F1 NR2F2 NR3C1 NRG1 NRXN2 NRXN3 NTRK3 OLFM1 ONECUT1 ONECUT2 ONECUT3 OPCML OST4 P2RX3 PAPPA2 PBX1 PBX3 PCBD1 PCDH10 PCSK1 PCSK5 PDLIM1 PDZRN4 PEG10 PERP PGM2L1 PLK2 PLS3 PLXNA4 PNISR PODXL2 POSTN POU3F2 POU4F1 POU6F2 PPP1R14B PPP1R9A PRKG1 PRPH PRXL2A PTMA PTN PTPRN RAB31 RAB3B RAD50 RAP1B RBP1 RELN RERE RGS10 RHOC RHOU RND3 ROBO2 RPAIN RPRM RPS6KA3 RUNX1T1 S100A10 S100A11 S100A13 SCD SCG2 SCN9A SDC2 SEC31A SEMA3C SEMA5A SEMA6A SERPINI1 SLC8A1 SLFN5 SNCG SNTG1 SOX4 SPARC SPARCL1 SPATS2L SPOCK2 SPOCK3 SPTBN1 SRI SST STC1 STK26 STMN4 STXBP6 SYT4 TACR1 TBX3 TENM1 TFAP2A TIMP1 TM7SF2 TMEM163 TMSB15A TNKS TPBG TRPM3 TSHZ2 TTLL7 TUBA1B TUBB4A TUBB4B TXNIP UTS2 VAT1 VAT1L VCAN VCP VEZT VIM VSNL1 WARS1 WLS WNT4 ZFHX3 ZFP36L1 ZFYVE16 ZNF428
Column: mmc6.xlsx-Iβ-Unnamed_0; mmc6.xlsx-Iβ-Gene

Genes (602): ABCE1 ACO1 ACSL1 ACTR1A ADISSP ADPGK AFF1 AGTPBP1 AHCY AHCYL2 AHNAK2 AK2 AKAP1 AKAP19 AKIRIN1 ANGPT2 ANKHD1 ANKRD40 ANO3 ANO5 ANO6 ANP32A ANXA6 AP5M1 APH1B APLP2 APOL2 ARFGEF1 ARFGEF3 ARGLU1 ARHGAP22 ARID3B ARL4C ARL5A ARL8A ARMH3 ARPC1B ASAP1 ASCC3 ASF1A ATAD2B ATG9A ATMIN ATP2B1 AVEN B3GAT2 BAALC BAG1 BAMBI BCAM BCAP29 BCAP31 BCL2L1 BCL2L13 BID BORCS7 BRAP BROX C1orf198 C1orf56 C8orf34 C8orf82 CACHD1 CACYBP CALB2 CALCOCO2 CAP1 CAPN2 CAPZB CAST CASZ1 CBL CBLN2 CCDC124 CCDC174 CCDC32 CCDC50 CCDC85A CCDC92 CCM2 CCNA1 CCNB1IP1 CCNDBP1 CCSER2 CD2AP CD36 CD44 CDC37L1 CDC42SE1 CDH18 CENPC CENPX CEP85 CEP85L CEP89 CHAF1A CHD4 CHMP1A CHRM3 CHRNA3 CHUK CIAO1 CLCN4 CLDN6 CLDND1 CLMP CLN3 CLPTM1L CLPX CLSTN2 CNOT9 CNST COL4A2 CORO1B CORO2A CORO2B COX19 COX7A2L CPE CRELD1 CSTB CTR9 CYB5A CYB5B CYP3A5 DAB1 DAP3 DAPK1 DBNL DCTN1 DCTN5 DCUN1D5 DDHD1 DDI2 DDX17 DECR1 DEF8 DESI1 DFFA DGKH DHCR24 DHRS2 DMTN DNAJC22 DNAJC30 DOC2B DOCK11 DOCK5 DOK4 DPH2 DPH3 DPP8 DRD2 DRGX DTD1 DUSP22 DYNLT3 DYRK4 E2F3 EAF1 EBF1 EDNRA EIF2AK1 EIF2AK2 EIF4G1 ELOVL5 ELOVL6 EMC1 EMC4 EMC6 ENAH EPB41 EPB41L1 EPB41L3 ESYT1 ETF1 ETFA ETS1 EVI5 FAM120A FAM162A FASN FEZ2 FLII FLVCR1 FMN1 FRMD3 FRMPD1 FRY FSCN1 FST FSTL4 FUCA2 FUS FXN G6PC3 GAL GALNT17 GAREM1 GAREM2 GAS2L3 GATAD2A GBF1 GCLM GEMIN7 GFOD2 GIGYF2 GJA1 GLIPR2 GLRX3 GLRX5 GNA13 GNG10 GPATCH4 GPRC5C GPRIN3 GPX3 GRSF1 GSPT1 GTF2F1 H2AC6 HARS1 HCN1 HERC2 HEY1 HID1 HLA-A HMGB1 HMGN4 HMX1 HNRNPA2B1 HNRNPA3 HNRNPD HNRNPDL HNRNPK HNRNPR HNRNPU HOXA3 HOXC4 HSD17B11 HSPA12A IGF2R IKBKB ILF2 INPP1 ISL1 ISL2 ITGA2 JPH3 JUP KALRN KATNBL1 KCNA1 KIF3B KIF3C KIF5A KMT2E KMT5A KRT8 LAMP1 LANCL1 LARGE1 LARP1 LAYN LDAF1 LDOC1 LHFPL6 LIMCH1 LRP11 LRRC57 LRRFIP2 LUC7L3 LYPLA2 LYRM4 MACROD2 MAEA MAF MAFA MAGED2 MAGEE1 MAN2A1 MAP1LC3B MAP3K1 MAP4K3 MAP7D2 MAPK8IP1 MAPKAPK2 MAU2 MCUB ME1 MEX3C MGAT3 MID1IP1 MINDY2 MIPOL1 MMS19 MOCS2 MOSPD2 MPST MRPL12 MRPL20 MRPL3 MRPL35 MRPL58 MRPS25 MT-CO3 MT-ND5 MT1F MT3 MTAP MTCL1 MTMR12 MTMR2 MTMR7 MTUS1 MXRA7 MYCBP2 MYCN MYH9 MYO16 MYO1E MYO9A MYT1L NAA15 NAT10 NBL1 NDUFA9 NDUFB3 NDUFS1 NEB NECAB1 NEFH NEK3 NELL1 NFE2L1 NFX1 NGFR NIPAL3 NIPSNAP3A NMNAT1 NPAS1 NPDC1 NPFF NRIP3 NRN1 NRP1 NTNG2 NUDT4 OAZ2 OFD1 OGFRL1 ORC3 ORC6 OSBPL10 OTUD1 PAICS PARG PARN PCDH18 PCYT1A PDE4DIP PDE6D PDIA3 PDP1 PEAK1 PFN2 PGPEP1 PHACTR2 PHLDA2 PIEZO2 PIP4P1 PKM PLAAT3 PLCL1 PLD5 PLEKHA5 PLEKHD1 PM20D2 PMFBP1 PNN POLR1A POLR2C POLR2H PPAN PPFIBP1 PPHLN1 PPP1R1C PRADC1 PRICKLE1 PRKACA PRKAR2B PRKCA PRKCE PRKCZ PRNP PRR14L PRUNE2 PSIP1 PSMD13 PTPN1 PTPRK PTRHD1 QRSL1 RAB14 RAB3D RAI14 RAMAC RAPGEF4 RARS2 RASGRP2 RASSF5 RBBP5 RBM11 RBM19 RBM25 RCC1L RCN2 REEP5 RELCH RET RHEBL1 RHOQ RIMKLA RIMS3 RMDN1 RNF125 RPL39L RPN1 RPS6KA6 RRM2B RSPH14 RSU1 RTN2 RUBCN SACS SAV1 SCN5A SCN7A SCO1 SDCBP SEC22B SEC62 SEL1L3 SENP3 SEPHS1 SERP2 SET SETX SEZ6L2 SFMBT2 SFPQ SFXN3 SH3GLB1 SHC1 SHC4 SHOX2 SIAH2 SIDT1 SKIC3 SLAIN2 SLC16A2 SLC17A5 SLC19A1 SLC25A26 SLC25A39 SLC2A3 SLC43A2 SLC7A5 SLK SMAD1 SMAD9 SMARCC1 SMIM20 SMYD2 SNAPC4 SNX6 SNX7 SON SORBS1 SORBS3 SPCS2 SPRED1 SPRY2 SPRY4 SPTBN2 SSBP2 SSU72 SSX2IP ST8SIA1 STAM2 STEAP3 STK39 STX18 STX2 SULT4A1 SURF4 SUSD4 SV2B SVIP SWT1 SYT11 SYT2 TAFA1 TAFA5 TAGLN2 TAGLN3 TANC1 TAX1BP1 TBC1D1 TBC1D32 TBC1D9 TBCE TCEA1 TDP2 THOC5 THSD7A THUMPD1 THY1 TIGAR TIMM17A TLCD3B TLE1 TLK2 TLX3 TMEM169 TMEM176B TMEM183A TMEM191C TMEM196 TMEM229A TMEM233 TMEM271 TMEM60 TMEM64 TMEM97 TMOD1 TMPO TNFRSF9 TNR TNRC6B TOMM20 TOMM34 TOR1AIP2 TP53I3 TPD52L2 TPPP3 TRAK1 TRAK2 TRAPPC6A TRIM2 TRIM26 TRPC1 TRPM4 TSHZ1 TSPAN14 TTC1 TTC19 TTL TUBB TUBB6 TXNRD1 UBASH3B UBC UBE2B UBE4A UBFD1 UCP2 UHMK1 UNC5B UNC5C UTP15 UTS2B VARS1 VASP VDAC1 VGF VIPAS39 VPS25 VWA8 WBP11 WDR45 WIPF3 WSB1 WWP1 XPO4 XRCC5 YKT6 YTHDC2 ZBTB1 ZBTB33 ZDHHC7 ZDHHC9 ZFHX4 ZMPSTE24 ZNF33B ZNF385D ZNF467 ZNF480 ZNF544 ZNF598 ZNF606 ZNF860
Column: mmc6.xlsx-II-Unnamed_0

Genes (1118): AASDHPPT ABCE1 ABLIM1 ACADM ACLY ACO1 ACSL1 ACTR1A ADAM22 ADISSP ADPGK ADRM1 AFF1 AGTPBP1 AHCY AHCYL2 AHI1 AHNAK2 AK2 AKAP1 AKAP12 AKAP19 AKAP6 AKAP9 AKIRIN1 ALCAM ALDH7A1 ANGPT2 ANK3 ANKHD1 ANKRD12 ANKRD40 ANO3 ANO5 ANO6 ANP32A ANXA2 ANXA5 ANXA6 AP1S2 AP2S1 AP5M1 APH1B APLP2 APOL2 APP APRT ARF3 ARFGEF1 ARFGEF3 ARGLU1 ARHGAP22 ARHGAP29 ARHGDIA ARID3B ARID5B ARL4C ARL5A ARL8A ARLN ARMH3 ARPC1B ARPP21 ASAP1 ASCC3 ASF1A ATAD2B ATG9A ATMIN ATP1B1 ATP1B3 ATP2B1 ATP2B4 ATP5IF1 ATP5MC1 ATP5MC3 ATP5ME ATP5MK ATP6V0B ATP6V0C ATP6V0E1 ATP6V0E2 ATP6V1G2 ATRX AVEN B2M B3GAT2 BAALC BAG1 BAMBI BASP1 BCAM BCAP29 BCAP31 BCL2L1 BCL2L13 BEX1 BEX3 BEX5 BID BORCS7 BRAP BRK1 BROX BSG BTBD3 BTG1 BZW1 C12orf57 C19orf12 C1QTNF4 C1orf198 C1orf56 C7 C8orf34 C8orf82 CACHD1 CACYBP CALB2 CALCOCO2 CALM1 CALM3 CAMK2N1 CAMK2N2 CAP1 CAPN2 CAPNS1 CAPZB CAST CASZ1 CBFB CBL CBLN2 CBX1 CCDC124 CCDC174 CCDC32 CCDC50 CCDC85A CCDC92 CCM2 CCNA1 CCNB1IP1 CCND2 CCNDBP1 CCSER2 CD2AP CD36 CD44 CD99 CDC37L1 CDC42 CDC42SE1 CDH18 CDH2 CDK16 CENPC CENPX CEP85 CEP85L CEP89 CFDP1 CHAF1A CHCHD10 CHD4 CHGB CHMP1A CHMP2B CHRM2 CHRM3 CHRNA3 CHST8 CHUK CIAO1 CLCN4 CLDN6 CLDND1 CLIC1 CLMP CLN3 CLPTM1L CLPX CLSTN2 CNOT9 CNST CNTN5 COA6 COL4A2 COPS9 CORO1B CORO2A CORO2B COTL1 COX19 COX5A COX5B COX6B1 COX7A2L COX7B COXFA4 CPE CPNE1 CPNE3 CRABP1 CREB5 CREG2 CRELD1 CRIP2 CRTAC1 CSNK1E CSRP2 CST3 CSTB CTNNA1 CTNNB1 CTR9 CUTA CXADR CXXC4 CXXC5 CYB5A CYB5B CYB5R3 CYP3A5 CYSTM1 DAAM1 DAB1 DACH1 DAP3 DAPK1 DBI DBNL DCBLD2 DCTN1 DCTN2 DCTN5 DCTPP1 DCUN1D5 DDHD1 DDI2 DDT DDX17 DDX5 DECR1 DEF8 DEGS1 DESI1 DFFA DGKH DHCR24 DHCR7 DHRS2 DHX36 DKK1 DLD DMTN DNAJA1 DNAJB6 DNAJC22 DNAJC30 DNAJC8 DOC2B DOCK11 DOCK5 DOK4 DOK6 DPH2 DPH3 DPP8 DRD2 DRGX DTD1 DTNA DUSP22 DUSP4 DYNC1I1 DYNLT3 DYRK4 E2F3 EAF1 EBF1 EBF3 EDNRA EEF1A2 EEF1B2 EEF1G EID1 EIF1AX EIF2AK1 EIF2AK2 EIF4G1 ELAVL2 ELAVL4 ELMOD1 ELOVL5 ELOVL6 EMC1 EMC4 EMC6 ENAH EPB41 EPB41L1 EPB41L3 ERVK3-1 ESYT1 ETF1 ETFA ETS1 ETV1 EVI5 EXOSC10 EZR FAAP20 FABP5 FAM120A FAM162A FAM89A FASN FAU FERMT2 FEZ2 FGF13 FIS1 FKBP1A FKBP1B FLII FLVCR1 FMN1 FNBP1L FOS FRMD3 FRMD4A FRMPD1 FRY FSCN1 FST FSTL4 FSTL5 FUCA2 FUS FXN FYRD1 G6PC3 GABARAPL2 GAL GALNT17 GAP43 GAPDH GAREM1 GAREM2 GAS2L3 GATAD2A GBF1 GCLM GCSH GEMIN7 GFOD2 GFRA2 GIGYF2 GJA1 GLIPR2 GLRA3 GLRX3 GLRX5 GNA13 GNAS GNG10 GNG3 GNG5 GPATCH4 GPM6A GPR85 GPRC5C GPRIN3 GPX3 GRIA1 GRIA2 GRID2 GRIN2B GRSF1 GSPT1 GSTA4 GTF2F1 GTF3A GUCY1A2 H2AC25 H2AC6 H3-3A H3-3B HADHA HARS1 HCN1 HDGFL3 HDLBP HEBP2 HERC2 HEY1 HID1 HINT1 HLA-A HLA-C HMGB1 HMGN1 HMGN2 HMGN4 HMX1 HNRNPA2B1 HNRNPA3 HNRNPD HNRNPDL HNRNPK HNRNPR HNRNPU HOXA3 HOXA5 HOXB6 HOXB8 HOXB9 HOXC4 HOXC6 HOXC8 HOXC9 HRAS HSD17B11 HSD17B12 HSP90B1 HSPA12A HSPA5 HTR2A ID1 ID4 IER2 IER3IP1 IFI27L2 IGF2R IGFBP2 IKBKB IL6ST ILF2 IMPA1 INA INPP1 INSIG1 ISL1 ISL2 ITGA2 ITGB1 IVD JPH3 JUP KALRN KATNBL1 KCNA1 KCND2 KCNJ6 KCTD16 KDM5B KHDRBS1 KIDINS220 KIF3B KIF3C KIF5A KIFAP3 KIFBP KMT2E KMT5A KRT8 KTN1 LAMP1 LAMTOR1 LANCL1 LARGE1 LARP1 LAYN LDAF1 LDOC1 LGI2 LHFPL6 LHX9 LIMCH1 LIMS1 LIX1 LMO4 LNPEP LRP11 LRRC57 LRRC7 LRRC75A LRRFIP2 LRRN1 LRRN3 LSAMP LUC7L3 LYPLA2 LYRM4 MAB21L2 MACROD2 MAEA MAF MAFA MAGED2 MAGEE1 MAML2 MAN2A1 MAP1A MAP1LC3A MAP1LC3B MAP2 MAP3K1 MAP4K3 MAP7D2 MAPK8IP1 MAPKAPK2 MAPT MARCKS MARCKSL1 MAU2 MCUB MDK ME1 MEIS1 MEX3C MGAT3 MGST3 MID1IP1 MIF MINDY2 MIPOL1 MLF1 MLLT11 MMP24OS MMS19 MOCS2 MORF4L1 MOSPD2 MPST MRPL12 MRPL15 MRPL20 MRPL3 MRPL35 MRPL41 MRPL51 MRPL58 MRPS12 MRPS21 MRPS25 MSN MSRB2 MT-CO2 MT-CO3 MT-CYB MT-ND2 MT-ND4 MT-ND5 MT1F MT3 MTAP MTCL1 MTMR12 MTMR2 MTMR7 MTRF1L MTUS1 MXRA7 MYCBP2 MYCN MYH9 MYL6 MYO16 MYO1E MYO9A MYT1L NAA15 NASP NAT10 NBEA NBL1 NCALD NCAM1 NCAM2 NCBP2AS2 NCOA7 NDNF NDRG4 NDUFA5 NDUFA9 NDUFB3 NDUFS1 NDUFS5 NEB NECAB1 NEFH NEFL NEFM NEK3 NELL1 NES NFE2L1 NFX1 NGFR NIPAL3 NIPSNAP3A NME2 NMNAT1 NOP10 NOVA1 NPAS1 NPDC1 NPFF NPTX2 NR2F1 NR2F2 NREP NRG1 NRIP3 NRN1 NRP1 NRXN1 NSD3 NSG2 NT5C3B NTNG2 NTRK2 NUCKS1 NUCLEOLIN NUDT4 OAZ1 OAZ2 OFD1 OGFRL1 OLFM2 OLFM3 ONECUT1 ORC3 ORC6 OSBPL10 OSBPL8 OST4 OSTF1 OTUD1 P2RX3 PABPC1 PAICS PAK1IP1 PAK3 PAPPA2 PARG PARN PCDH18 PCDH9 PCSK1N PCSK2 PCYT1A PDE4DIP PDE6D PDIA3 PDLIM1 PDP1 PEAK1 PEG10 PERP PFDN4 PFDN5 PFN1 PFN2 PGPEP1 PGRMC1 PHACTR2 PHLDA2 PIEZO2 PIGS PIN1 PIP4P1 PIP4P2 PITHD1 PITPNC1 PKIB PKM PLAAT3 PLCL1 PLD5 PLEKHA5 PLEKHD1 PLIN3 PLK2 PLS3 PLXNA4 PLXNC1 PM20D2 PMFBP1 PNISR PNN POLE4 POLR1A POLR1H POLR2C POLR2F POLR2H POMP POU2F2 POU3F2 POU4F1 PPAN PPFIBP1 PPHLN1 PPP1R11 PPP1R1C PRADC1 PRDX5 PRELID1 PRICKLE1 PRKACA PRKACB PRKAR2B PRKCA PRKCE PRKCZ PRKG1 PRNP PRPH PRPS1 PRR14L PRUNE2 PRXL2A PSIP1 PSMD13 PTMA PTPN1 PTPRK PTRHD1 QRSL1 RAB14 RAB2A RAB31 RAB3B RAB3C RAB3D RAB4A RAI14 RAMAC RANBP2 RAPGEF4 RARS2 RASGRP2 RASSF5 RBBP5 RBFOX2 RBM11 RBM19 RBM25 RBMS1 RBP1 RCAN2 RCC1L RCN2 REEP1 REEP5 RELCH RERE RET REXO2 RFK RGS10 RHEBL1 RHOC RHOQ RHOU RIMKLA RIMS3 RMDN1 RNASEK RND3 RNF125 RNF7 ROBO2 RPF2 RPL10 RPL10A RPL11 RPL12 RPL13 RPL14 RPL17 RPL18 RPL18A RPL19 RPL22 RPL26 RPL27 RPL28 RPL29 RPL3 RPL30 RPL32 RPL34 RPL35 RPL35A RPL36 RPL36A RPL36AL RPL37 RPL37A RPL38 RPL39 RPL39L RPL4 RPL41 RPL6 RPL7 RPL7A RPL8 RPLP0 RPLP2 RPN1 RPS12 RPS14 RPS15 RPS17 RPS18 RPS19 RPS2 RPS21 RPS23 RPS24 RPS26 RPS27A RPS27L RPS28 RPS3 RPS4X RPS6 RPS6KA3 RPS6KA6 RPS7 RPS9 RRM2B RSPH14 RSU1 RTF1 RTF2 RTL8C RTN2 RUBCN S100A10 S100A11 S100A13 SACS SAMD11 SAV1 SCD SCG2 SCN5A SCN7A SCN9A SCO1 SDCBP SEC22B SEC62 SECISBP2L SEL1L3 SENP3 SEPHS1 SEPTIN7 SERF2 SERP2 SESN3 SET SETX SEZ6L2 SFMBT2 SFPQ SFRP1 SFXN3 SH3BGRL3 SH3GLB1 SH3KBP1 SHC1 SHC4 SHOX2 SIAH2 SIDT1 SIK3 SIKE1 SKIC3 SLAIN2 SLC16A2 SLC17A5 SLC17A6 SLC19A1 SLC25A26 SLC25A39 SLC2A3 SLC30A9 SLC43A2 SLC7A5 SLC8A1 SLFN5 SLIRP SLK SMAD1 SMAD9 SMARCC1 SMIM10L1 SMIM12 SMIM20 SMYD2 SNAP25 SNAPC4 SNCG SNRPD2 SNTG1 SNX3 SNX6 SNX7 SOCS4 SON SORBS1 SORBS3 SOS1 SOX11 SPCS2 SPRED1 SPRY2 SPRY4 SPTBN1 SPTBN2 SRRM2 SSBP2 SST SSTR2 SSU72 SSX2IP ST8SIA1 STAC STAM2 STC1 STEAP3 STK39 STMN1 STMN2 STMN4 STX18 STX2 STXBP6 SUCLG1 SULT4A1 SUMO2 SURF4 SUSD4 SV2B SVIP SWT1 SYBU SYT11 SYT2 SYT4 TAFA1 TAFA5 TAGLN2 TAGLN3 TANC1 TAX1BP1 TBC1D1 TBC1D32 TBC1D9 TBCA TBCE TBX3 TCEA1 TCF4 TDP2 TEAD1 TERF2IP TES THOC5 THSD7A THUMPD1 THY1 TIGAR TIMM17A TIMM8B TIMP1 TLCD3B TLE1 TLE4 TLK2 TLN1 TLX3 TMEM14B TMEM163 TMEM169 TMEM176B TMEM183A TMEM191C TMEM196 TMEM229A TMEM230 TMEM233 TMEM256 TMEM271 TMEM60 TMEM64 TMEM97 TMOD1 TMOD2 TMPO TMSB15A TMSB4X TMX4 TNFRSF9 TNKS TNR TNRC6B TOMM20 TOMM34 TOMM5 TOR1AIP2 TP53I3 TPD52 TPD52L2 TPPP3 TPT1 TRAK1 TRAK2 TRAPPC1 TRAPPC5 TRAPPC6A TRIB2 TRIM2 TRIM26 TRIM67 TRPC1 TRPM4 TSC22D1 TSHZ1 TSHZ2 TSPAN14 TSPYL4 TTC1 TTC19 TTC3 TTL TTLL7 TUBA1B TUBB TUBB3 TUBB4A TUBB4B TUBB6 TXN TXNDC17 TXNL4A TXNRD1 UBA52 UBASH3B UBC UBE2B UBE2E3 UBE4A UBFD1 UBL3 UBL5 UCP2 UFM1 UHMK1 UNC5B UNC5C UQCR10 UQCR11 UTP15 UTS2 UTS2B VARS1 VASP VAT1L VCAN VDAC1 VGF VIM VIPAS39 VPS13C VPS25 VSNL1 VWA8 WARS1 WBP11 WDR45 WIPF3 WSB1 WWP1 XPO4 XRCC5 YKT6 YTHDC2 YWHAG YWHAH YWHAQ ZBTB1 ZBTB33 ZDHHC7 ZDHHC9 ZFAND6 ZFHX3 ZFHX4 ZMAT2 ZMAT4 ZMPSTE24 ZNF33B ZNF385D ZNF467 ZNF480 ZNF503 ZNF544 ZNF593 ZNF598 ZNF606 ZNF860
Column: mmc6.xlsx-II-Gene

Paper: PMC13127150 (part 2 of 2)
